Gene lists read by software from the paper's tables and supplementary files (Rummagene). Names were converted to human gene symbols, whatever the organism studied; row order is not kept.

Genes (15): ACKR2, C12orf57, C2, C3, C4A, C5, C6, C7, C9, CENPX, DIO2, DIO3, MAB21L3, UBA7, USE1
Column: 13014_2022_Article_2137.nxml--Location
Caption: regions, we see how the optimizer deposits dose to different sized outliers. In Fig. **1**  Volumes of outliersC1C2C3C4C5C6C7C8C9C10C11C12D1D2D3D4D5D6D7D8D9D10D11D12

Paper: PMC9587574
